Paper: PMC4399025
Source: Rummagene, which extracts columns of genes from supplementary tables. Genes are given as human symbols even where the study used another organism, and not in the table's order.

Column: cas0106-0143.nxml--Gene
Caption: immune response induced by immuno-flap transfer, the expression of cytokines, such as IL-2, IL-4, IL-**1**  Rat PCR primer sequenceIL-2IL-4IL-10IL-17AIFN-γNKR-P1AFoxp3
Genes (5): IL10 IL17A IL2 IL4 KLRB1
